Paper: PMC7508551
Gene lists read by software from the paper's tables and supplementary files (Rummagene). Names were converted to human gene symbols, whatever the organism studied; row order is not kept.

Column: main.nxml--Unnamed_0; main.nxml--Factor
Caption: factors found to be influential in the repeated emergence of pandemics are ranked in **Table 6**  MICMAC ranks of the causative factors found to be influential in the disease ecology of emerging infectious diseasesF1F2F3F4F5F6F7F8F9F10F11F12F13F14
Genes (10): ATP5PF, F10, F11, F12, F2, F3, F5, F7, F8, F9
